Source: Rummagene, which extracts columns of genes from supplementary tables. Genes are given as human symbols even where the study used another organism, and not in the table's order.

Genes (16): PSAP, MYLK, FKBP10, GIT2, TMEM209, CDYL, NAV2, ABCA7, SUMF2, MAP4, DNAJB6, CDC25B, ACACB, GBA1, EIF4G2, TNR
Column: 41525_2020_Article_163.nxml--Gene
Caption: analysis. The summary of study design and data analysis is shown in Supplementary Fig. **1**  Candidate rare variants identified through genome sequencing and analysis of family A and BGBATNRCDYLTMEM209DNAJB6SUMF2MAP4MYLKPSAPEIF4G2NAV2ACACBGIT2FKBP10ABCA7CDC25B

Paper: PMC7785741
